Paper: PMC3929505
Gene lists read by software from the paper's tables and supplementary files (Rummagene). Names were converted to human gene symbols, whatever the organism studied; row order is not kept.

Column: pone.0087614.s002.xls-Potential_target_genes_of_MiRNA-MiRNA_762
Caption: analysis (Fig. 2B). The remaining nine miRNAs potentially regulated the expression of 704 genes (**Table S2**)  The potential mRNA targets for the nine selected miRNA were obtained from 3 different software Pictar, MicroCosm and Targetscan. The common protein list was obtained from matchminer program by determining the genes that were identified by at least two algorithms. A total of 704 genes were potentially regulated by the 9 miRNA revealed from this software. These miRNA were sub-divided into two groups based on their expression levels in either FVB WT or villin-hPepT1 mice upon DSS treatment.(XLS)  Click here for additional data file
Genes (35): SOX10 ACVRL1 EIF4G1 CD3E SIX5 CADM3 NTN1 CLPTM1 PLCD3 CPNE2 NME4 VTN GYS1 CNIH2 ESRRA B4GALT2 NFIX PLD2 USF2 PHLDB1 GRINA GNAI2 PCNT COL1A1 TANC2 NNAT NPLOC4 SENP7 EIF5 DND1 TYRO3 NCSTN RAB4B SEMA4G EPHB3
